Gene lists read by software from the paper's tables and supplementary files (Rummagene). Names were converted to human gene symbols, whatever the organism studied; row order is not kept.

Genes (9): ADK, EEF2, GAPDH, RPL10, RPL32, RPL8, RPS11, RPS15, RPS20
Column: ijms-25-02434.nxml-Table_3-Delta_Ct_Method; ijms-25-02434.nxml-Table_3-GeNorm; ijms-25-02434.nxml-Table_3-Unnamed_5; ijms-25-02434.nxml-Table_3-Unnamed_7

Paper: PMC10889791
